Paper: PMC6213162
Source: Rummagene, which extracts columns of genes from supplementary tables. Genes are given as human symbols even where the study used another organism, and not in the table's order.

Column: materials-11-01848.nxml--Species
Genes (5): RPS13, RPS15, RPS23, RPS24, VPS41
